Paper: PMC5566335 (part 1 of 3)
Source: Rummagene, which extracts columns of genes from supplementary tables. Genes are given as human symbols even where the study used another organism, and not in the table's order.

Column: 41598_2017_9286_MOESM3_ESM.xlsx-IRG_DEG_EAE_spinalcord_20dpi-Gene
Caption: performed high-throughput transcriptomic profiling of spinal cord tissues isolated from EAE mice at day **2**  Supplementary Table 2
Genes (410): CCN5, NOD1, F11R, CP, CCNL1, ARRDC3, TMEM119, MBNL2, PPM1M, CD37, ARF6, GNG11, SLC30A1, CASP12, CD14, TSC22D3, SSX2IP, ETV1, PTP4A1, RRBP1, MGLL, BRD2, AK4, CNOT4, PSME1, SIRPA, PTPRC, DBP, FAM168A, TLN2, KIF5C, MGST1, SCD5, BTG2, NAMPT, RAB29, TMTC2, AIF1, FBXW11, HCK, OSMR, EDIL3, PLD4, BHLHE40, PEX6, TMEM86A, GPNMB, CXCL12, GNAI1, SLC7A2, TAP1, ACSL5, RNASE4, GMFG, FBXO32, RNF19B, LILRB4, PPP2R2C, SLCO3A1, RNF213, C4B, UCHL1, LPAR6, MAN2B1, SLAMF9, LAP3, SEMA6D, STING1, EPN2, TLK2, CSF2RB, CSF1, RHBDF1, RIPK1, TTC1, STAT1, CCND2, APOD, APLP2, MACROH2A1, KIF1B, PIM3, B2M, C1QA, ETNK1, AXL, IFIH1, EML1, TMEM176B, TCIRG1, MNDA, NMI, IGFBP5, PSME2, DDIT4L, ARF4, PIGA, RAB8B, TRIM13, HMGCS1, DIO2, CLEC7A, GCAT, XDH, PLEKHA2, MAP3K4, ADGRE1, GPR146, TLR3, TRIM37, FDPS, BST2, RAPGEF5, PARP9, STARD4, PARP3, KCNAB2, CX3CR1, MSMO1, TMCC3, MAP4, MSR1, CFLAR, CDS1, CD44, CX3CL1, FES, TGM2, RAB6B, GSDME, CPNE3, TGFBR1, TTC7B, TMEM106A, KANK1, SNX10, RUNX1T1, TMX4, CCT3, CTSS, EBF1, LRRFIP1, AMD1, RNF149, CD151, CD52, DDAH1, TIMP1, ITGAX, RGS10, IFNAR2, TSPAN4, IFNGR1, RBM43, PARP14, LY6S, RTP4, GLIPR1, NEDD4, ITSN1, CTSW, PABPC1, LGALS3BP, GBP2, CELF4, HNRNPA1, PLGRKT, AKT3, A2M, ADD1, TRIM25, ADO, S100B, ZC3HAV1, POLD4, SPRED1, TREM2, PRKACB, FYB1, NPC2, BTG1, PARP12, OLFML3, IFIT1, MAPT, JAK2, SAMHD1, MTSS1, P2RX7, STMN1, PRDX6, SREBF2, ATP2B2, IRF1, ARRB2, TTC3, FCER1G, ADCY7, PRR18, ERRFI1, ATP2A2, FGL2, LPAR1, MAGED2, TAPBP, H4C1, FCGR2B, QDPR, TENT5C, EEF1E1, NUPR1, OSBPL1A, ITIH5, CTU2, PLAC8, SPAG5, CTSD, C1QC, PNP, CRIP1, PNISR, LCN2, LMO2, HPGD, CEBPA, GBP3, CYP51A1, ARPP19, LY6E, MERTK, SERBP1, C3AR1, SDC4, DGKZ, ATP11A, STAT3, P2RY13, SSBP2, SRSF5, NAAA, MDFIC, TECR, MPEG1, CLK4, CABLES1, PDPN, STXBP1, THRAP3, CDKN1C, LIPA, LGALS9, ATP6V0A1, PPT1, RBMX, HK3, NAGA, PFKP, SCCPDH, CD22, RNF114, ITGB5, IFITM3, CNP, SERPING1, JPT1, ATRIP, UBE2D3, IFI27, TIMP2, PBXIP1, PYCARD, IKZF1, TRIM2, CORO1A, NOTCH1, DHCR7, PSMB8, APLP1, CLCN7, ST3GAL2, CD300LF, TMEM64, BCL11A, GNB4, CTSC, RPRD1B, FAM110B, DHCR24, SC5D, IFITM2, LAMP2, MKNK2, CD74, SVIP, CCL5, VMP1, OGFR, RIOX2, SMIM3, IDI1, COPRS, WWP1, ZNF106, CXCL9, KCNAB1, WIPI2, TMEM176A, IRGM, NCOR2, CXCL10, FKBP15, PSMB10, MBP, ANKFY1, KLHL6, TSPO, SQLE, SHISA5, LY86, RSAD2, PGM2L1, TNFRSF1A, TPPP3, UCP2, VCAM1, USP18, SEL1L, IRF8, TIFA, GOLM1, DOCK8, CD274, RORA, COTL1, CD2AP, PLEKHH1, SLC6A6, LRRTM2, H1-2, IFI35, SLC31A2, SLA, XAF1, ADAM17, IRF9, MAPRE2, AACS, CNN3, KIF5A, ARL5B, ELAVL2, NACC2, CLIP3, DUSP1, GBP7, CCR5, APBB1, TRIM21, ZNHIT3, CSTB, LHFPL2, RGL2, HEBP1, SERPINB9, TRIB2, UBR1, TMEM243, FCGR1A, NSD2, SPPL2A, TRAFD1, CAPZA2, SOCS3, UGT1A1, AKAP13, FNIP2, FDFT1, DNAJA1, TMEM106B, DNMT3A, CLIC1, TLR2, CPM, IFIT3, CCL2, HOMER1, APOE, PIM1, TYROBP, PLBD1, HSPA4L, GBP6, VAMP1, PSMB9, CNN2, SAMD9L, EIF2AK1, CCNL2, KCTD9, GNG10, FKBP4, IFIT2, ATP8A1, PRKAA2, SNX14, RABGAP1L, FLNA, HK2, CTDSP2, DTX3L

Column: 41598_2017_9286_MOESM3_ESM.xlsx-IRG_DEG_EAE_spinalcord_40dpi-Gene
Caption: performed high-throughput transcriptomic profiling of spinal cord tissues isolated from EAE mice at day **2**  Supplementary Table 2
Genes (629): ITGB5, MRPS14, DTX3L, DBP, PROS1, HDAC5, GTF3C4, LGALS3BP, ADCY7, IER3, BLMH, TEC, RNASE4, RDH11, GNG11, CFH, NMI, PNP, GPSM1, ANKRD24, FYB1, ANKRD17, TENT4A, ST3GAL2, GDPD1, SCCPDH, CORO1A, PCYT1A, GBP7, TENT5C, STAT3, NUCKS1, GBP6, ETV1, ADAMTS10, C1GALT1C1, P2RX7, CPNE3, PKIG, H1-2, CLIP3, ZC2HC1A, PARP1, WDR74, LY6E, ZNHIT3, ALDH9A1, PRPF38A, ABCC4, ABCE1, GID4, RAP2C, TGM2, CALY, OSBPL1A, PLP2, TREM2, TCIRG1, IRF9, WWP1, NCOR2, CXCL10, HOOK3, CTTNBP2NL, CD22, ZNF318, ATP6V0A1, SSX2IP, GPR85, MAN2B1, CPM, VWF, TTBK2, SLC25A28, AXL, EPN2, AP1S2, PSME4, AMD1, STX17, PTP4A1, CREBL2, ULK2, TAOK3, NDE1, OLFML3, ADD1, BACH1, ANXA6, VEGFA, TMX4, RAPGEF3, CYP7B1, ASPH, ADGRE1, P2RY13, CARMIL1, LY6S, SAMHD1, MAP3K4, LTBP3, STXBP1, RHOC, CIRBP, TTC3, VPS35, PRPF19, H2AZ2, CAB39L, RNF4, PNISR, GORASP2, MAPK9, KPNA3, MANF, TSPOAP1, ACTA2, IL1RAP, CLCN7, ARPP19, TRIM37, G3BP2, FAM216A, CTDSP2, RIOX2, PLBD1, TMEM86A, EPAS1, RAB29, PARP3, ST8SIA4, MCUR1, MSMO1, ARHGAP9, NONO, SLC25A36, TMEM119, MTCP1, MORC3, HIVEP3, KLHDC2, ROCK1, ANKRD44, HCK, INPP5F, GNPTAB, KBTBD2, CITED2, CD52, DGKZ, NAGA, ARRB2, FGF9, OPTN, MAGI2, VPS54, NDST1, USP18, TMCC3, PSME1, C3AR1, CD2AP, B4GALT6, IGF1, CHST2, FDFT1, CD14, SPP1, CCND2, FBXW11, DTYMK, CAT, TSPO, CD274, SLC7A5, SPRED2, PRDX6, TAP1, KCTD9, GNB4, TIMP1, RAB22A, DHX36, OSMR, HSD17B4, IRGM, CHCHD3, FKBP15, MARCKSL1, XPR1, TMEM218, IFIT3, CNBP, GYG1, SORBS3, RAB8B, ITGAX, FBXL19, JMJD1C, CYB5R3, ITGA6, FDPS, SLAMF9, MPEG1, CDK14, IFI35, TGFBR1, NOD1, ARL5B, GNAI1, BTG1, ARF6, PLEC, PYCARD, CSF1, PLCB4, KCNK13, GNG10, ARF4, POP5, ETNK1, LSM6, PPP1R21, PBXIP1, SMAD3, PDGFB, DDX56, USO1, PTPRO, CDC42EP2, GIGYF1, KIFC3, LAMP2, CHL1, C4B, TRAPPC5, HOPX, CCDC92, RREB1, NACC2, SULT4A1, SLC7A2, DNAJA1, CPD, CFLAR, DCXR, FCGR1A, TMEM176A, PSMB9, GBP3, SEMA6D, B2M, AIF1, SLC39A14, S100A9, RCSD1, ELL, ENO2, DHCR24, CYB5B, CYP51A1, NAV1, TBK1, STAT1, ANKRD12, HMGCS1, F11R, ARHGAP35, IFITM2, MNDA, PDGFRB, CX3CR1, NUS1, RORA, AMPD2, GSPT2, ELAVL2, FKBP4, HFE, SPRED1, SERBP1, RBMS1, ADARB1, CDK5R1, PHF1, CLK4, KIFC2, XDH, HK3, STARD4, GNPDA1, GMCL1, TIMM23, CD300LF, YIPF7, PDPN, TAX1BP3, GBP2, TRIM25, NCK2, DHCR7, PRCP, IFNGR1, CCAR1, RTP4, GMFG, B3GALT5, RFTN2, IFITM3, LRP1, BRD2, SIRPA, GSTO1, EDIL3, TMEM245, TXNDC5, CEPT1, TECR, PNPLA8, PPARGC1A, OCIAD2, APPL1, CASP12, TIMP2, PIM3, EPHA4, TSPAN4, LRRFIP1, IFIH1, APLP1, RPRD1B, SC5D, MERTK, NOTCH2, PABPC1, CAMK1, SAT1, PGM2L1, ITSN1, TRIM2, MMP14, HPGD, GOLM1, TMEM219, DHRS3, ADAM17, PFKP, LPIN2, ZDHHC21, SNX14, KCNAB1, CNN2, HNRNPA1, CTU2, HSPA5, RPL24, DUSP3, AKAP8L, ACSL5, TRAFD1, WDR3, C1QC, CCDC28B, PTPN11, MACROH2A1, WNK1, AGRN, SIK3, LCN2, PFDN2, NOTCH1, TMEM243, ZFTRAF1, ACAA2, RBM14, CP, IDI1, PLD2, FMNL3, LY86, CERK, EEF2K, A2M, XBP1, UGT1A1, PLAC8, STOM, KIF1C, GPR34, KPNA4, LHFPL2, SMIM20, PLA2G15, KANK1, RAI14, PARP14, IP6K1, IFNAR2, IFI27, FUT8, TNFRSF1A, LRWD1, TOR1AIP2, CCT7, LTF, EHD4, TRABD2B, TLR2, ADO, UBE2H, CRIP1, ZC3HAV1, TMEM109, GLIPR1, CLIC4, NT5C3A, KCNAB2, SMC4, URGCP, NOP56, UCP2, MAST4, FUS, PDK3, SRSF11, FAM168A, SPATS2L, ATP2B2, SOCS3, WASL, PLD4, FKRP, CLIC1, VMP1, CCT3, RBL2, RABGAP1L, LGALS9, SH3BP5, PMM1, CDS2, CNN3, KARS1, AKT3, HMGN3, CTSD, SLC6A6, PIAS2, MDFIC, USP31, PTPN2, SRXN1, DCK, IFFO1, CYCS, KLHL6, ALDH4A1, PIGA, PIM1, RRBP1, UBE2D3, RAB6B, FLNA, TGFB3, PHF3, NKTR, LPAR1, HEBP1, PSMB8, HK2, FCER1G, FBXO32, TEF, SESN1, CD44, TAF3, ATP11A, OSTC, PCDHA2, AMZ2, PARP12, MGST1, FMNL2, PSMB4, HSP90B1, RNPEPL1, ASNS, CLEC7A, NPEPPS, SLC38A10, TSPYL4, TMEM106A, MARCKS, MAPT, COX15, MGAT3, RNF149, COPRS, SLA, EIF2AK1, PLEKHH1, CX3CL1, LMO2, ATP8A1, TLK2, SLC71A1, JPT1, HSPA4L, KLHL8, HNRNPDL, CCDC141, RAPGEF6, ZNF292, VAMP4, AKAP13, RGL2, PPM1M, ITIH5, PDIA3, CSTB, SREBF2, PLEKHA2, RRS1, IRF8, MKNK2, FLT1, CALD1, CEBPA, FAM171A1, IGFBP5, CHCHD10, LPCAT1, TMEM176B, SEC24A, STRBP, BST2, MAN2A2, EML1, RGS10, CTSS, RBSN, CTSC, CACYBP, IKZF1, RNF213, NAPB, LRIG1, TMEM18, CABLES1, PARP9, DOCK8, RHBDF1, FCGR2B, SNRNP25, PSME2, CXCL12, CCL5, CCR5, DYNLL2, APOE, ZBTB38, TTL, HNRNPAB, ZNF106, MAT2A, CCNL2, FNIP2, PLGRKT, EBF1, KRT78, CCND1, SLCO3A1, CCN5, SSH1, APOD, RNF5, LPAR6, TAPBP, CSF2RB, FPR2, TYROBP, NBR1, HOXD8, SHISA5, FRMD5, NUCLEOLIN, TTC7B, CNOT4, COTL1, WIPI2, MARCHF1, GPNMB, PHLDB1, SH3D19, SAMD9L, INTS6L, FLRT3, SPAG5, EEF1E1, HNRNPK, CNP, SCG5, CKS1B, ETS1, UCHL3, PIP4K2A, OGFR, ADAM9, LILRB4, SQLE, TMED5, NPC2, ATP2A2, MAPRE2, CD151, MKI67, TTC1, CD74, ATRIP, PTPRC, NNT, CLDN10, TSC22D3, SEL1L, CD37, NUDT5, GPR146, C1QA, CEBPB

Column: 41598_2017_9286_MOESM3_ESM.xlsx-IRG_DEG_Th17eae_vs_T-naive-GeneID
Caption: performed high-throughput transcriptomic profiling of spinal cord tissues isolated from EAE mice at day **2**  Supplementary Table 2
Genes (1842): PMS2, RORA, GBP5, CSF2, DCLRE1C, MAPK14, CCRL2, MAN1C1, SPNS2, EVI2A, KLHL17, WASL, DPEP2, KBTBD2, DUSP12, ZDHHC21, HPSE, S100A9, LONRF1, FBXL5, RAI14, TMEM184B, MAPRE3, USP6NL, RCAN1, GRAMD4, IGSF6, P2RX7, LTBP3, CHST14, TRERF1, KDELR2, ZMIZ1, RBSN, PRKACB, KIFC3, STAT3, TBX6, TLR2, STX17, RIOX2, CRYBG3, MOB3C, PCYOX1, ADIPOR1, CIT, CDK13, RPRD1B, METRNL, MAP3K6, CAMK2G, DUSP4, DEK, SBF2, DAGLB, LBH, DTL, H2AC4, SLTM, DAB2IP, CREB1, USP42, CD274, SPICE1, HIC1, ATP1B1, NME3, SNX21, XCL1, SH2D6, FUT7, PPID, ASB13, GTF2IRD1, DUSP6, CXCL1, TFEC, CFLAR, IKZF2, STARD3, FBXO21, MMP19, MSR1, RBBP8, SIPA1, BRD2, CPAP, PGM2L1, MICALL1, SBNO2, YPEL3, PTPN2, EIF4EBP1, NIPA2, LRRFIP1, NUP98, IL12RB1, AK4, CITED2, OLFML3, PTMS, ABLIM1, SSH2, SLC2A6, ECT2, EXO1, C2, TAF7, GOLM1, PAQR7, KPNA2, MTCP1, PMEPA1, RAPGEF1, CDC27, MXD1, TENT2, NFKBIA, NUS1, ING1, CTSC, DAB2, SLMAP, IQGAP3, PHACTR2, BRWD1, SLC31A2, ST3GAL4, WDR13, PAIP2, ELK3, KIFC2, SRSF5, FMNL2, HOOK2, DDX42, FGD2, TPPP3, IER3, STK39, PXMP2, TTC7B, CXCL9, IP6K1, NFYB, GPR84, BCLAF1, LCOR, DNAJC19, CCDC86, TTLL3, POLA1, TOPORS, SLAMF9, BLMH, CHD9, IFNGR1, GTF2A2, HECA, PTPRO, KBTBD7, GDPD1, TSC22D1, PLK2, SCAMP1, ZNRF1, MPP1, PARP12, GRK2, SORD, EHD4, MCM10, WDR43, ITPKA, MAFF, OXSR1, CD55, MTMR10, NECTIN1, CCL8, DTX3L, PRKAG2, CAMSAP1, RAMP3, CNN2, TRAFD1, CCL7, CDK17, BAG5, ADGRE1, ALDH4A1, PLEKHA5, TARS3, TIAM1, HP, PTGES, UCP2, CDCA7, RNF103, TOP3A, LMNA, NUDT13, PTGDS, PTPRJ, SNRPD3, FAM111A, IL16, MAST3, CD86, CTNNBIP1, LEPROTL1, NRAS, SNX33, ZDHHC20, ARRDC3, MTHFR, NECTIN2, MTHFD2, CABIN1, NAAA, NOC2L, TNFSF14, KLF7, RUSC2, CNN3, PSMD12, RNASEH2C, LUZP1, CCNE1, CETN1, TSC22D4, SLC12A6, RNF115, NME4, SLAMF8, PVR, ABTB2, CD33, CNST, KIF20A, TSLIG3A, IFT172, REXO1, NFIC, ATF3, VAPB, PTP4A1, PGM2, PBXIP1, STX16, MSL1, SSBP1, OSBPL5, CDCA8, LPXN, ACSS1, WIPI2, FLT3LG, H2AJ, ENTREP3, DDX21, TPCN1, TREM2, KHDRBS1, TMEM171, RNF114, ARRDC4, ATG16L2, CREBL2, ITPR2, LGALS3BP, RABGAP1L, RCSD1, ADAM9, AACS, GSR, NONO, ZBTB4, ING2, RBMXL1, SDCCAG8, HAVCR2, PDLIM2, RBM28, LPIN1, MNDA, BOP1, RHOU, GCH1, CYP39A1, NR4A1, SERTAD3, NIPAL1, NFXL1, CEMIP2, F3, NOP10, IDH1, DNASE1L2, STX3, ZER1, SEMA7A, RAB6B, FPR1, SMC2, GEMIN5, DBI, TSPOAP1, SAMD8, TM7SF2, KAT2B, FGFBP3, TACC3, FCER1G, TRIP11, RAB20, TECR, PPP1R12B, PSME2, HMGN5, CYB5R3, RCBTB1, CCNA2, LYSMD1, CRYBA4, COQ10B, TIAL1, DTYMK, WNK1, FASN, DDX46, ARHGAP5, XBP1, SLC4A7, RAB40C, XRN1, HECTD1, CREM, HEBP1, PLAU, LAP3, LCP2, CREB3L2, NFATC4, FYB1, PHLDA3, RNF139, IL4I1, CSRNP1, SHISA5, STRA6, CD14, TIAM2, BBS5, BST1, RAB22A, RNASE4, SLC31A1, SVBP, ADORA2B, FNDC7, USP36, AKAP13, FAM20C, ETNK1, PPM1L, FOLR2, SIK3, POU6F1, EEIG1, CBX1, NSD3, SLC39A4, EEPD1, SPOCK2, PKD1, NHLRC2, ADD3, RELB, KDM5B, CLIP3, MRAS, DOCK10, IL15RA, ADGRL1, CDKN2D, ST6GAL1, NCOR1, APOC4, XRN2, IFNAR2, GPATCH1, RAPGEF6, CPEB2, PSPH, LYPD2, IQGAP2, WDR91, SELL, GZMB, FBLIM1, SPINT1, TREM1, SFI1, CCNYL1, SNRPD1, IRF9, RNF24, ABHD8, ACER3, ST14, EIF2S1, GADD45B, SH3BP2, PHETA1, LRRC59, CRELD1, TMEM191C, PARP14, ST6GALNAC4, STMN1, PBK, ANKRD23, ZEB2, BIRC3, TJP2, H2AC25, PGAP2, RAP1GAP, SSH1, ARID5B, MYBPC3, TOR1AIP2, ZBP1, DHCR24, ENGASE, DUSP7, PLP2, DNASE2, CTSS, KLHL24, EMG1, THBS1, HGF, ZC3HAV1, CLIC4, HCAR2, KYNU, HCFC1, NPM1, TUT7, KLRG1, IFIT2, ACOD1, SF3B3, MCM6, ALDH6A1, PPP1R3D, SLC5A6, PLD1, TCP11L2, TRIM56, MOV10, CAPZA2, FARSA, CHAC1, IL1R2, ETFB, IRGQ, H4C9, FNIP2, BIRC5, RFX1, IRF1, TMEM18, SMG7, ATRIP, ATP1B2, ZRANB2, CXCR4, PTPRS, DOCK4, PELI2, SSX2IP, PRELID3B, GXYLT1, IKBKE, HSPA1A, CDC20, SLC27A1, SLAMF6, PURG, GRINA, VAMP4, TNFRSF18, SLC39A14, PPP1R8, ZNF445, TLE2, TSPAN13, LCN2, CEBPA, NEDD4, ZDHHC9, LTA, WDHD1, DBNL, MX1, MAF1, GMFG, PHGDH, MDN1, AGFG2, PLOD3, CGGBP1, ITSN2, NLRC4, HAUS5, RNF20, CDC42EP3, TPM1, NR1H3, BCL9, SOAT2, ITSN1, PARP1, IPO5, TMED1, SORBS1, MARCKSL1, IL10RA, NAPEPLD, GANC, RFTN2, PRR5L, HMOX2, FBXO32, UPP1, TMCC3, AMZ1, PLCB1, SOCS2, PSMG2, ETS1, LHFPL4, MOCOS, MMD, PIK3CG, DIABLO, LHX2, LHPP, ITK, ATP8B4, SCG5, ACRBP, NFIL3, ARG2, ZCCHC24, TFDP2, CLEC2D, RAPGEF2, RGS1, MAP3K8, BCL2, PPRC1, TCOF1, CTDSP2, TUBD1, FCGRT, NOTCH2, GSDME, HEATR6, MBLAC2, GCNT2, SSBP3, N4BP2L1, CHST12, TEC, CRACR2B, LHX9, PRCP, MAP3K14, DICER1, PDGFA, CBX7, TNS3, IRF8, ITIH5, SUSD3, ARMC3, RNF19B, PLK3, SLC27A5, GNAQ, WTIP, ARG1, GSTM1, SIDT1, EIF2AK4, TAP2, ARL6IP1, BFAR, RBM43, CNTNAP1, PRR15, PKIG, INO80, LMTK1, HLF, TCIRG1, URB2, DSEL, BCKDHB, KYAT1, PILRA, SAMD9L, LIPA, APOD, ATP11A, PHLDB1, CXCL11, THAP3, MLLT6, MMP12, DGKA, UBE2F, PNO1, IKBIP, C1QA, PRF1, RPS27L, DYNC2I1, PROS1, ZFAND2A, OLFM1, PYHIN1, HK3, ALDH2, MLKL, SLC66A2, RBM6, HM13, ZBTB5, NCOA6, MERTK, CLN8, GOLM2, FFAR2, YWHAG, SNX10, MPP7, PPM1M, PTS, SLC25A37, MEFV, CDC42SE1, IL20RB, CTSW, ATP6V0A1, TNFRSF1B, PPM1K, CKLF, SRXN1, TJP1, SMAD3, ZMYND8, TXNRD1, POU2F1, PIK3R6, CASS4, ALYREF, N4BP2, TMED5, SLC7A8, PLD2, PARP10, ADCY7, GIGYF2, PRC1, TGFBR1, CIRBP, ELOVL5, ZNF250, MINPP1, MGAT4A, CRISPLD2, ULK2, IPCEF1, DNAJC3, STK4, H1-4, LY96, EIF4A3, MAP3K11, N4BP1, NHSL1, ANXA6, SLFN5, ATP2B2, CCL17, HERC1, CYFIP2, SDCBP2, YTHDF1, KIF13A, TIMP1, BCL2L15, IL18BP, MS4A7, SESN2, PHF3, FCGR1A, POFUT1, TBX21, APH1B, CASP4, CD38, BHLHE40, ADA, PPFIBP2, LIF, CDKN2A, SEC24D, ANKMY2, TBK1, MKNK2, SP110, PNISR, MITD1, UTP3, ARHGAP35, SYNJ2, NAB2, MAPKAPK2, LRRC23, TIMP2, SMO, NKTR, RBM18, LRRC8B, LBR, MAPK1IP1L, VCAM1, CYCS, NAV1, RILPL1, MCF2L, NSD2, SLC7A7, GBA2, CCL3, RASGRP2, TRIM26, DTX4, NES, APLP1, ACOX3, NCBP2, INPP5E, PARP11, VDR, VEGFA, GPNMB, TXK, PALM2AKAP2, NOP56, BTBD9, NKG7, MRPS14, PI4K2B, SHCBP1, RCOR1, CRY1, MMP13, TGFB1, OGFRL1, KRABD3, ESYT1, P2RY14, H2BC1, KCNK13, UBR2, MDM4, PDE4B, ARL4A, GATM, SYNE1, LETM1, NDRG4, TYROBP, FMNL3, ART4, PYCR2, ANKZF1, PRKCQ, SH3GLB2, IL13RA1, ATM, NAMPT, PTPRCAP, APOE, USP25, TBKBP1, RBM19, PON3, P2RY13, ETV1, DYRK3, ACIN1, PMP22, PYROXD2, ATP2A2, OSBPL3, PCYT1A, PPM1F, MAP3K1, MFSD6, TDRD7, SLC38A1, MAGOHB, MCM3, LMAN1, CORO2A, GAS2L1, CCDC61, PSME4, STAT1, ZFP36, TBC1D16, MCM5, SFXN2, UST, PFKM, MARCKS, RND3, GEM, SLC7A2, ACAP1, TLE4, NUAK2, RUFY3, PLXND1, HSPA4, GNG11, NR2F6, SLC7A5, IQSEC1, CDKN2C, CHRD, DYNC1H1, TM7SF3, CCL2, AGAP1, HDAC7, E2F2, COQ2, FBXL19, CASP3, PCMTD2, MLLT3, SERPINB8, ECD, PGS1, ARL11, SLC15A3, NPDC1, ANKIB1, MAST4, TMCO6, FLRT3, NT5E, ARHGAP9, IFNG, DCXR, EVL, DIPK1A, PTTG1, CYB5R1, NFAT5, DOCK5, IRAG1, PHF1, PNP, FRMD4A, GORASP2, SREBF2, FBXO31, PPFIBP1, MPO, SNRPB, APOC2, SGO1, H2BC21, GLIPR2, SASH1, PRICKLE1, PEX6, GPATCH8, LCK, ADAP2, SNX8, VMA21, CNOT12, PRKCB, SNN, TCF7, SEC14L1, RNF149, COX18, PRPF38B, LAT2, P2RY12, SNX24, IL18RAP, SARAF, ZUP1, DUSP3, CLK4, JMY, AKAP8L, ARHGAP27, SLC25A12, WDR45, SRSF7, KBTBD11, FLT1, CYP17A1, SELENOM, CABLES1, UBE2C, ACBD3, CX3CR1, ARHGAP22, AASDH, MSH6, DUSP1, CLEC10A, SNX14, GNG10, ENTPD1, HSD17B11, GPR132, P2RY2, RNF141, PRKRA, SP4, FLNA, DOCK1, ATG4C, CDCA5, HELZ, SCCPDH, CAV2, TNFRSF1A, TTC39B, RBM5, CDS2, RCL1, DAXX, SYNCRIP, NFATC1, TENT5C, RGL2, PDGFB, PLPP3, ADARB1, CHD4, NLRC5, MELK, AEN, TMEM219, SPECC1L, CSF1, ELAC2, TAPBPL, PSTK, SMCHD1, MGLL, SCARB2, FGL2, TSPYL4, KDM3A, RNF217, FKBP3, GNB4, TXNL4A, MIB2, PLSCR1, RNF31, PLEKHG3, KIF21B, CHST1, RABGGTA, CEBPG, C4B, AFF3, LAMP2, TNRC6B, RAPGEF3, DHRS7, CTNNBL1, TIFA, LIAS, SMOX, FRRS1, AHNAK, KDM5A, SEMA4C, LRP1, TOR3A, NR4A3, APBB2, LTBR, CCL24, FAM32A, NCK2, CEBPB, STRADB, INPP5F, XAF1, PITRM1, PDPN, SFT2D3, PCYT2, TRMT61A, RDH10, PITPNC1, PNPT1, IKZF1, SNTB2, USP7, FES, MPI, MVP, CDC42EP2, MAN2B1, GNE, FOSB, PPIC, VPS18, TBC1D1, FOSL2, ATP1A3, RHOC, SELENOI, PPT1, GSTO1, ITGA4, NUMB, PFKFB3, C3AR1, SNX30, PLA2G15, PLAGL2, PELI1, SRPK2, ZDHHC24, RWDD4, SPRED1, STRAP, RBM14, BZW2, IL1R1, ITGAX, RNPC3, TNFSF13B, NACC2, G3BP2, ABHD4, SFSWAP, GINS1, POLD4, FCGR2B, CRYL1, BAZ1A, STRBP, EIF3C, MPEG1, SCARB1, ADAM33, SPECC1, PIM1, DDX1, GIGYF1, CLIP1, CHCHD10, KIF4A, SLC43A3, MAPK9, PML, OXNAD1, ROCK1, PTK2, LALBA, TSPAN4, FAR1, APBB3, LTF, MIER3, ATP8A1, TCF7L2, DTWD1, MSRB2, GGA2, FANCA, MMP2, IPMK, USP45, PHC1, RND1, LAT, NUPR1, AKT2, AP3M2, RCC2, DENND1B, BATF3, TMEM176A, ZHX3, SLC2A8, MRC1, KDR, B3GALNT1, TNFRSF13B, ARHGAP29, CD2AP, FASTKD4, GAMT, ZSCAN18, LSM7, PCDHGA9, ADD1, UBR1, THUMPD1, PKN3, APLF, PTAFR, ATP13A2, SSR1, PDGFC, PIK3IP1, CD5, AARS1, CNBP, ELF1, LY86, CD44, GTPBP4, TMEM229B, CDK12, XYLT2, VWF, FKBP5, PLK1, TMEM106A, MYCBP2, CEP350, SPCS2, FPR2, SREK1, APPL1, PTGS2, GADD45G, C1S, KLF10, TLE1, GMCL1, SLC39A8, B4GALT6, CD74, WDR46, VCPIP1, NMI, FGD3, SGSH, DEPDC1B, TMEM154, RGS2, RASGEF1B, NMRAL1, HDC, TLK2, MKI67, MAN1A2, ORAI2, HCK, HIVEP3, AKAP9, RIGI, TDP2, CASP8, PARP3, DBP, HMOX1, IL10, CRK, ABHD12, NSD1, PACSIN1, GPATCH4, B3GNT8, NCAPD2, KIF1B, SEC22C, THYN1, CBLB, SYNE2, DOCK8, EPHX1, CENPE, ABCC3, HERC6, SLC7A3, MBP, CSTF3, GPN1, DRAM1, ZNF292, NUSAP1, ESPL1, NAGA, SH3BP5, LAIR1, VAMP1, MAP3K4, TMEM176B, NEB, BFSP2, ZEB1, PTPRC, LAS1L, DNAJB14, SUOX, LBX2, CH25H, AZI2, ANKRD44, ESF1, TMEM178A, BTBD6, TTC14, AGRN, XPOT, TCEA1, SMG6, WDR74, WDFY1, DDX60, TNFAIP3, FBXO10, CCR2, ADAMTSL4, LMO2, SLC25A44, TRAPPC5, BCL6, KPNA3, SLC20A1, BATF2, TESC, BRIP1, IL1B, SGO2, PLXNC1, MEF2D, MORC3, EMP1, PLEKHH3, RCAN3, MAPK12, KLF4, SULF2, AKAP8, TM6SF1, TNFAIP2, HECTD3, INSL6, RALGPS1, RGS14, RGS16, CSTF2, IZUMO4, HBEGF, DDHD1, DIP2A, ADAR, UBA7, TUG1, DDX4, SCAP, GNPDA1, MAF, AXL, COL20A1, F11R, PLAUR, UNC93A, SRGAP2, ANKFY1, LSM6, CD151, CDC42SE2, ITGB5, ZCCHC7, TTC3, TCTN3, TIPE1, RETREG1, PACC1, SPP1, MFSD2A, FAM43A, NAT2, VMAC, SAR1A, MAN2A2, PHC2, STX11, MOB3A, CLEC7A, SESN1, ARHGAP45, CLEC4E, MAP2K6, KLHL8, HSH2D, CD3D, TTC39C, TENT5A, ACAA2, GABARAPL1, TBC1D17, FABP4, SMARCA2, MAGI3, OLR1, SAP25, PIK3R2, BASP1, ZFTRAF1, CXCL2, PDCD4, GRPEL2, HES6, RSAD2, CASTOR2, NR4A2, PLA1A, NCOA7, PDK3, TMEM86A, TMTC3, ARHGAP18, PPP4R2, PER2, CCL5, LBP, E2F3, RRBP1, GPR34, CNTRL, ELOVL7, ARHGEF4, RPS6KA3, CD3G, MAPRE2, STK35, TFDP1, ANKRD12, FKBP4, IFITM2, TMEM67, TMEM109, BRIX1, UBE2D3, SDAD1, CDKN3, CYSLTR1, MAT2A, MED21, ASB11, NR3C1, ATF5, HS1BP3, TBL1XR1, SETDB2, ASXL2, DGAT2, RHBDF2, APOBEC1, CD164, CCND1, TFG, BBC3, C1QTNF12, CD226, FBXL20, CD37, ITGB3, TBC1D9, LPAR6, DDB2, BAG3, ASPH, CHD3, TK1, SDR42E1, CLCN5, WIPI1, MRPS25, CP, GALNT3, PHYH, TRPM2, TGM2, MYADM, TRIP12, FAM193B, FZD7, OSCP1, GXYLT2, PLEKHA2, ATXN7L3, RAET1E, MGAT4B, DHRS3, CTSD, LEF1, SULT1A1, ZNF318, FRAT2, SLCO3A1, PTGFRN, DDX24, SLC12A4, HFE, ITGA6, ACVR1, CISH, MECR, SDF2L1, IL6, CSTB, POP5, VMP1, CDKN1B, BAZ2A, OXA1L, CAMK1, CXCL10, SIRPA, CLCN7, RMND5A, PTPN13, THRAP3, CASK, GBP4, ARF4, PPP1R15B, FZD4, ZNHIT3, S100PBP, PCGF5, IFRD1, SLC25A13, LRWD1, UTP14A, GYG1, TCF4, RGL1, C1QC, CORO1A, SGK1, MMP14, ASH1L, SLC29A1, HOPX, IFT57, TRIB2, TGFB1I1, OSBPL1A, EML5, NR1D2, CAPN5, NUCLEOLIN, SLC37A2, TPX2, IL27, ST8SIA4, CSF2RB, SETD5, VWA3B, TREML1, SPN, PHIP, LPP, LILRB4, NUF2, HDLBP, NOC4L, ARGLU1, RRAS2, ATAD2B, PARVB, SETX, MYO6, SLC4A11, CCNJ, ACSL1, CACNA1D, RNF5, PDIA3, KIF5C, NOL10, PLEKHG2, ADAMTS10, TMSB10, PFKP, GYS1, GLIS2, RUMY1, PDLIM7, POLG2, IFIT1, SLC43A2, MCOLN1, SAP30, TRAM2, SCD5, VANGL2, ENC1, COL11A2, PRM1, KRCC1, CCL4, RIN2, PRPF4, PDCD1, BCL11B, STIMATE, RNASE6, SSBP2, PI4K2A, PRDM1, GPR141, ERRFI1, OTUD7B, KCNH2, RAB8B, ASNS, SUDS3, CTNS, LONRF3, SAMHD1, SUGP2, WDR62, DENND4A, KLHL6, CREB5, PIKFYVE, RNF8, VSIG10, TMEM38A, SERPINE1, NHP2, MRPS34, TMEM87A, TMEM132A, H3-3B, PCNT, ADAMTS1, IGFBP6, CDK14, AP1S2, KIF5A, HK2, GSK3B, NEURL1B, TRIM21, RAB10, SLC12A7, TMEM119, SOCS3, KEAP1, SORL1, CYB5B, CAT, MTIF2, HNMT, SPRED2, SAA1, SLC6A6, FLI1, MAX, S1PR1, IL2RB, GIMAP6, FKBP15, FDPS, SLA, CARD6, RNF6, LRRFIP2, RTKN, ARL4C, ABI2, CDKN1A, SYDE1, APPL2, CHAC2, PAPPA, PXMP4, AIG1, NBEAL2, IFI35, GRAMD1B, AHCY, ENO2, EGLN3, OSM, L3MBTL2, RSF1, PPP2R2A, MAGED2, TMEM129, UBE2A, TAX1BP3, CCNB2, ATF7IP, CD40, TRIM25, BCL11A, ELP1, MACO1, DCTPP1, ZSWIM4, TRIOBP, LMNB1, XDH, MAFG, CARD11, IGF1, ANKRD26, CCNL2, PITPNM2, CBR1, SLBP, IP6K2, CKS2, PCM1, CKS1B, NOD1, TNF, DMXL2, STAB1, KRT222, CCNO, TGFB3, RIF1, DGKZ, CLIP2, ZYX, GPR65, CCR5, KLF9, DAPP1, CRIM1, CRABP2, ID1, SELENOW, CEP250, RBM45, NFATC3, AMIGO2, MGST1, RBL1, LHFPL2, TKT, IFITM3, PRNP, GLRX, TLR8, ARL5C, THOC2, BRI3BP, BTG2, DEPTOR, HELLS, ZBTB25, PLEC, TPD52L2, RASSF4, MDFIC, RASGEF1A, ABHD14B, EXOC3, CD83, DDX6, JAML, UNC5A, TMEM37, CTU2, GLUL, CDC26, SLC30A1, SDC4, PIGA, IRF2BP2, CDCA3, SPSB2, LDB1, SLK, LRRC38, KDM4B, TRIP13, SLC2A5, DCAF12L2, ANGPTL4, PARP9, SFMBT2, SSR3, JDP2, NUP153, SOD2, SEMA6D, CFH, DDIT4, SH3KBP1, CXCL3, SIGLEC1, CD163L1, IL1A, SPAG5, STOM, TEAD1, RPF1, ATP5IF1, INHBA, ADK, CBX8, GTF3C4, VWA5A, PGAP1, PER1, THRA, TMPRSS4, PLD4, STXBP1, CKAP4, MEX3B, IQCE, APLP2, UBE2H, GDF15, AMZ2, PDXK, IRF4, KIF22, PECR, CNP, UTRN, TRIM16, SRSF2, CR2, CERK, CASP7, AOAH, FEV, NDST1, TRIB3, RASA4, ALOX5, CYTIP, SH2D3C, SNX18, KLC4, HSPA4L, TTLL1, RCOR2, DHCR7, SLFN12, CTTNBP2NL, PIM3, S100B, TBC1D2, STK10, CYTH4, IL18, XPR1, GDE1, GAS6, LDLRAP1, AIF1, H2AC15, DNAJA1, SENP6, EDN1, UGCG, TP53, ETV6, CXCL13, RGL3, PLBD1, HNRNPK, CPD, TXN, TSPAN32, TET2, BDP1, UCK2, CD300LF, CASP1, AFP, PHLDA1, TTBK2, PPP1R3B, TUT4, SP100, ZFC3H1, ARMCX6, UBR4, MACROH2A1, ENDOD1, CCDC28B, ETS2, JPT1, RTN4RL1, SMC4, IL1RN, TBC1D4, UNC119, B4GALT5, ZBTB44, SLAMF7, GOLGA3, TPRA1, HBP1, RNPEPL1, CHST2, TIPARP, ABHD13, RACGAP1
